Paper: PMC13711452
Source: Rummagene, which extracts columns of genes from supplementary tables. Genes are given as human symbols even where the study used another organism, and not in the table's order.

Column: v1.xml-Table_E3-Variable
Genes (7): KRAS RET ERBB2 EGFR ROS1 ALK BRAF
